Gene lists read by software from the paper's tables and supplementary files (Rummagene). Names were converted to human gene symbols, whatever the organism studied; row order is not kept.

Genes (466): ABCB1 ABCC2 ABL1 ABL2 ACTB ADH1B AIP AKT1 AKT2 AKT3 ALDH2 ALK ANKRD26 AP3B1 APC AR ARHGAP26 ARID1A ARID1B ARID2 ARID5B ASXL1 ASXL2 ASXL3 ATG5 ATM ATR ATRX AURKA AURKB AXIN1 AXL B2M BAP1 BARD1 BCL10 BCL11B BCL2 BCL2L1 BCL2L2 BCL6 BCL7A BCOR BCORL1 BCR BIRC3 BIRC5 BLM BMPR1A BRAF BRCA1 BRCA2 BRD4 BRIP1 BTG1 BTG2 BTK BTLA BUB1B CALR CARD11 CBFB CBL CBLB CCND1 CCND2 CCND3 CCNE1 CCR4 CCT6B CD22 CD274 CD28 CD58 CD70 CD74 CD79A CD79B CD83 CDA CDC73 CDH1 CDK10 CDK12 CDK4 CDK6 CDK8 CDKN1B CDKN1C CDKN2A CDKN2B CDKN2C CEBPA CEP57 CHD8 CHEK1 CHEK2 CIITA CKS1B CREBBP CSF1R CSF3R CTCF CTLA4 CTNNB1 CUX1 CXCR4 CYLD CYP19A1 CYP2A6 CYP2D6 DAXX DDR2 DDX3X DDX41 DHFR DHX15 DICER1 DNM2 DNMT3A DNMT3B DOT1L DPYD DTX1 DUSP2 DUSP22 EBF1 ECSIT ECT2L EED EGFR EGR1 EML4 EP300 EPCAM EPHA2 EPHA3 ERBB2 ERBB3 ERBB4 ERCC1 ERCC2 ERCC3 ERCC4 ERCC5 ERG ESR1 ETNK1 ETS1 ETV1 ETV4 ETV6 EWSR1 EZH2 FANCA FANCC FANCD2 FANCE FANCF FANCG FANCL FAS FAT1 FAT4 FBXO11 FBXW7 FGFR1 FGFR2 FGFR3 FGFR4 FH FIP1L1 FLCN FLT1 FLT3 FLT4 FOXO1 FOXO3 FYN GADD45B GATA1 GATA2 GATA3 GNA11 GNA13 GNAQ GNAS GRIN2A GSTM1 GSTP1 GSTT1 H1-4 HACE1 HBA1 HBA2 HBB HDAC1 HDAC2 HDAC4 HDAC7 HGF HNF1A HNF1B HRAS HSD3B1 ID3 IDH1 IDH2 IGF1R IKBKE IKZF1 IKZF2 IKZF3 IL7R INPP4B INPP5D IRF1 IRF4 IRF8 ITPKB JAK1 JAK2 JAK3 JARID2 JUN KDM2B KDM5A KDM5C KDM6A KDR KIF5B KIR2DL4 KIR3DL2 KIT KLF2 KLHL6 KLLN KLRC1 KLRC2 KLRK1 KMT2A KMT2B KMT2C KMT2D KRAS LAMP1 LEF1 LMO1 LMO2 LYN LYST MAF MAFB MALT1 MAP2K1 MAP2K2 MAP2K4 MAP3K1 MAP3K14 MAP4K3 MAPK1 MCL1 MDM2 MDM4 MED12 MEF2B MEN1 MET MFHAS1 MGA MGMT MITF MLH1 MLH3 MPL MRE11 MSH2 MSH3 MSH6 MTHFR MTOR MUTYH MYC MYCL MYCN MYD88 MYH11 NAT1 NBN NCSTN NF1 NF2 NFKB1 NFKB2 NFKBIA NFKBIE NKX2-1 NOTCH1 NOTCH2 NPM1 NQO1 NRAS NSD1 NSD2 NT5C2 NTRK1 NTRK3 NUP98 P2RY8 PAG1 PAK3 PALB2 PAX5 PBRM1 PC PDCD1 PDCD1LG2 PDE11A PDGFRA PDGFRB PDK1 PGR PHF6 PHOX2B PIK3CA PIK3CD PIK3R1 PIK3R2 PIM1 PLCG2 PML PMS1 PMS2 POLE POT1 POU2AF1 PPM1D PPP2R1A PRDM1 PRF1 PRKAR1A PRKCB PTCH1 PTEN PTPN1 PTPN11 PTPN13 PTPN2 PTPN6 PTPRD PTPRK PTPRO RAB27A RAC3 RAD21 RAD50 RAD51 RAF1 RARA RASGEF1A RB1 RECQL4 REL RELN RET RHOA RICTOR ROS1 RPTOR RRM1 RUNX1 RUNX1T1 RUNX3 SBDS SDC4 SDHA SDHB SDHC SDHD SERP2 SETBP1 SETD2 SF3B1 SGK1 SH2B3 SH2D1A SLC34A2 SLC7A8 SMAD2 SMAD4 SMAD7 SMARCA4 SMARCB1 SMC1A SMC3 SMO SOCS1 SOX2 SPEN SPOP SRC SRP72 SRSF2 SRY STAG2 STAT3 STAT5A STAT5B STAT6 STIL STK11 STMN1 STT3A STX11 STXBP2 SUFU SUZ12 SYK TAL1 TBL1XR1 TBX21 TCF3 TCL1A TEK TEKT4 TERT TET2 TGFBR2 TLE1 TLE4 TMPRSS2 TNFAIP3 TNFRSF11A TNFRSF14 TNFRSF17 TNFRSF19 TOP1 TOP2A TP53 TP63 TP73 TPMT TRAF2 TRAF3 TRAF5 TSC1 TSC2 TSHR TTF1 TUBB3 TYMS U2AF1 UGT1A1 UNC13D VEGFA VHL WT1 XIAP XPC XPO1 XRCC1 YAP1 ZAP70 ZBTB7A ZNF2 ZRSR2
Column: CAS-116-257-s003.xlsx-Table_S2-Supplementary_Table_S2_The_gene_list_of_the_targeted_sequencing_panel_475_genes_in_JSPH_cohort_and_annotation

Genes (13): B2M BCL6 CD79B CREBBP EZH2 GNA13 KMT2D MEF2B MYD88 PIM1 PRDM1 TBL1XR1 TNFRSF14
Column: CAS-116-257-s003.xlsx-Table_S2-Unnamed_1

Genes (60): ACTB ARID1A B2M BCL10 BCL2 BCL2L1 BCL6 BCL7A BCOR BTG1 BTG2 CCND3 CD274 CD58 CD70 CD79B CD83 CDKN2A CIITA CREBBP DDX3X DTX1 DUSP2 EBF1 EP300 ETS1 ETV6 EZH2 FAS FBXO11 GNA13 ID3 IRF4 IRF8 ITPKB KLF2 KMT2D MAP2K1 MEF2B MYD88 NFKBIA NOTCH1 NOTCH2 P2RY8 PDCD1LG2 PIM1 PRDM1 PRKCB PTEN SGK1 SOCS1 SPEN STAT3 STAT6 TBL1XR1 TET2 TNFAIP3 TNFRSF14 TP53 TP63
Column: CAS-116-257-s003.xlsx-Table_S2-Unnamed_2

Genes (100): ACTB ARID1A ARID1B ARID5B ATM ATR B2M BCL10 BCL2 BCL6 BCL7A BRAF BTG1 BTG2 BTK CARD11 CBLB CCND3 CD22 CD58 CD70 CD79B CD83 CDC73 CDKN2A CHD8 CIITA CREBBP CXCR4 DDX3X DICER1 DNMT3A DUSP2 EBF1 EP300 ETS1 ETV6 EZH2 FAS FBXW7 FOXO1 GNA13 GNAS H1-4 HRAS IKZF3 IRF4 IRF8 JAK1 JAK3 KLHL6 KMT2D KRAS MAP2K1 MCL1 MEF2B MET MGA MSH2 MSH6 MTOR MYC MYD88 NF1 NFKB2 NFKBIA NFKBIE NOTCH2 PAX5 PHF6 PIK3CD PIK3R1 PIM1 PRDM1 PTEN PTPN6 PTPRK RARA RB1 RHOA RUNX1 SETD2 SF3B1 SGK1 SMARCA4 SOCS1 SPEN STAT3 STAT5B STAT6 SYK TBL1XR1 TCL1A TET2 TGFBR2 TNFAIP3 TNFRSF14 TP53 XPO1 ZBTB7A
Column: CAS-116-257-s003.xlsx-Table_S2-Unnamed_3

Genes (24): AKT1 AKT2 AKT3 BCL10 BTK CARD11 CD79A CD79B HRAS KRAS MALT1 MAP2K1 NFKBIA NFKBIE NRAS PIK3CA PIK3CD PIK3R1 PIK3R2 PLCG2 PRKCB PTPN6 RAF1 SYK
Column: CAS-116-257-s003.xlsx-Table_S2-Unnamed_4

Genes (14): ATM BCL10 BCL2 BCL2L1 BIRC3 BTK CARD11 MALT1 MYD88 NFKBIA PLCG2 PRKCB SYK TNFAIP3
Column: CAS-116-257-s003.xlsx-Table_S2-Unnamed_5

Genes (37): AKT1 AKT2 AKT3 BCL2 BCL2L1 CCND1 CCND2 CCND3 CREBBP CSF3R EGFR EP300 HRAS IL7R JAK1 JAK2 JAK3 MCL1 MPL MTOR MYC PDGFRA PDGFRB PIK3CA PIK3CD PIK3R1 PIK3R2 PIM1 PTPN11 PTPN2 PTPN6 RAF1 SOCS1 STAT3 STAT5A STAT5B STAT6
Column: CAS-116-257-s003.xlsx-Table_S2-Unnamed_6

Genes (40): AKT1 AKT2 AKT3 BCL2 BCL2L1 CCND1 CCND2 CCND3 CDKN1B CSF3R EGFR ERBB4 HGF HRAS IGF1R IL7R JAK1 JAK2 JAK3 KIT KRAS MAP2K1 MCL1 MET MTOR MYC NRAS PDGFRA PDGFRB PIK3CA PIK3CD PIK3R1 PIK3R2 PTEN RAF1 RELN SGK1 SYK TCL1A TP53
Column: CAS-116-257-s003.xlsx-Table_S2-Unnamed_7

Genes (12): ATM BCL2 BCL2L1 CCND1 CCND2 CCND3 CDKN2A CHEK2 FAS PPM1D PTEN TP53
Column: CAS-116-257-s003.xlsx-Table_S2-Unnamed_8

Genes (11): DNMT3A EZH2 IDH1 IDH2 KDM6A KMT2A KMT2C KMT2D NSD2 SETD2 TET2
Column: CAS-116-257-s003.xlsx-Table_S2-Unnamed_9

Genes (5): BCOR BCORL1 CREBBP EP300 TBL1XR1
Column: CAS-116-257-s003.xlsx-Table_S2-Unnamed_10

Genes (10): ARID1A ARID1B ASXL1 ASXL2 ASXL3 CHD8 CTCF H1-4 SMARCA4 STAG2
Column: CAS-116-257-s003.xlsx-Table_S2-Unnamed_11

Genes (372): ABCB1 ABL1 ABL2 ACTB AIP AKT1 AKT2 ALDH2 ALK ANKRD26 AP3B1 APC AR ARHGAP26 ARID1A ARID1B ARID2 ASXL1 ASXL3 ATG5 ATM ATR ATRX AXIN1 AXL B2M BAP1 BARD1 BCL10 BCL11B BCL2 BCL2L1 BCL6 BCL7A BCOR BCORL1 BIRC3 BLM BRAF BRCA1 BRCA2 BRD4 BRIP1 BTG1 BTG2 BTK BUB1B CALR CARD11 CBFB CBL CBLB CCND1 CCND2 CCND3 CCNE1 CCT6B CD274 CD28 CD58 CD70 CD79A CD79B CD83 CDC73 CDK12 CDK6 CDKN1B CDKN1C CDKN2A CDKN2B CDKN2C CEBPA CEP57 CHD8 CHEK1 CHEK2 CIITA CREBBP CRLF2 CRYBG1 CSF1R CSF3R CTNNB1 CUX1 CXCR4 CYLD CYP2A6 CYP2B6 CYP2C9 CYP2D6 DAXX DDR2 DDX3X DDX41 DHX15 DICER1 DNM2 DNMT3A DNMT3B DOT1L DPYD DTX1 DUSP2 DUSP22 EBF1 ECT2L EED EGFR EGR1 EP300 EPHA2 EPHA3 ERBB2 ERBB3 ERBB4 ERCC2 ERCC3 ERCC4 ERCC5 ERG ETS1 ETV6 EZH2 FANCA FANCD2 FANCF FANCG FAS FAT1 FAT4 FBXO11 FBXW7 FGFR2 FGFR3 FGFR4 FH FIP1L1 FLCN FLT1 FLT3 FLT4 FOXO1 FOXO3 FOXP1 GADD45B GATA2 GATA3 GNA13 GNAS GRIN2A H1-4 HACE1 HBA1 HBB HDAC1 HDAC2 HDAC4 HDAC7 HGF HNF1A HRAS ID3 IDH1 IDH2 IGF1R IKBKE IKZF1 IKZF2 IKZF3 IL7R INPP4B INPP5D IRF1 IRF4 IRF8 ITPKB JAK1 JAK2 JAK3 JARID2 JUN KDM2B KDM5A KDM5C KDM6A KDR KIT KLF2 KLHL6 KLRC1 KMT2A KMT2B KMT2C KMT2D KRAS LAMP1 LMO2 LYN LYST MAF MAFB MALT1 MAP2K1 MAP2K2 MAP3K1 MAP3K14 MAPK1 MCL1 MDM2 MDM4 MED12 MEF2B MEN1 MET MFHAS1 MGA MITF MLH1 MLH3 MPL MRE11 MSH2 MSH3 MSH6 MTOR MUTYH MYC MYCN MYD88 MYH11 NBN NF1 NF2 NFKB1 NFKB2 NFKBIA NFKBIE NKX2-1 NOTCH1 NOTCH2 NRAS NSD1 NSD2 NT5C2 NTRK1 NTRK3 NUP98 P2RY8 PAK3 PALB2 PAX5 PBRM1 PC PDCD1 PDCD1LG2 PDE11A PDGFRA PDGFRB PDK1 PGR PHOX2B PIK3CA PIK3CD PIK3R1 PIK3R2 PIM1 PLCG2 PML PMS1 PMS2 POLE POT1 POU2AF1 PPM1D PPP2R1A PRDM1 PRF1 PRKCB PTCH1 PTEN PTPN1 PTPN11 PTPN13 PTPN2 PTPN6 PTPRD PTPRK PTPRO RAD21 RAD50 RAF1 RARA RB1 RECQL4 REL RELN RET RHOA RICTOR RNF43 ROS1 RPTOR RUNX1 RUNX1T1 RUNX3 SETBP1 SETD2 SF3B1 SGK1 SH2B3 SH2D1A SLC34A2 SMAD2 SMAD4 SMARCA4 SMARCB1 SMC1A SMC3 SMO SOCS1 SOX2 SPEN SPOP SRSF2 STAG2 STAT3 STAT5A STAT6 STIL STK11 STX11 SUFU SUZ12 SYK TAL1 TBL1XR1 TBX21 TCL1A TEK TERT TET2 TGFBR2 TLE1 TLE4 TMPRSS2 TNFAIP3 TNFRSF14 TNFRSF17 TOP1 TOP2A TP53 TP63 TP73 TRA TRAF3 TRAF5 TSC1 TSC2 TSHR TUBB3 U2AF1 UGT1A1 UNC13D VEGFA VHL WT1 XIAP XPO1 ZAP70 ZBTB7A ZRSR2
Column: CAS-116-257-s003.xlsx-Table_S4-Unnamed_1

Genes (42): ARID1A B2M BCL10 BCL2 BTG1 BTG2 CARD11 CCND3 CD58 CD79B CDKN2A CIITA CREBBP DDX3X EBF1 EP300 EZH2 FAS FOXO1 GNA13 H1-4 IRF4 IRF8 KLHL6 MYC MYD88 NFKBIA NFKBIE PIM1 PRDM1 RHOA S1PR2 SGK1 SOCS1 STAT3 STAT6 TBL1XR1 TET2 TNFAIP3 TNFRSF14 TP53 XPO1
Column: CAS-116-257-s003.xlsx-Table_S5-Supplementary_Table_S5_The_intersection_of_gene_panels_42_genes_in_3_published_cohorts

Genes (6): BTG1 CARD11 EZH2 PIM1 TNFRSF14 TP53
Column: CAS-116-257-s003.xlsx-Table_S6-Supplementary_Table_S6_Univariate_analyses_of_impact_of_different_mutated_genes_on_OS_and_PFS_in_DLBCL_patients_in_external_integrated_cohort_N_930

Genes (5): BCL2 CARD11 GNA13 PIM1 TP53
Column: CAS-116-257-s003.xlsx-Table_S6-Unnamed_6

Paper: PMC11711038
